Paper: PMC8869430
Source: Rummagene, which extracts columns of genes from supplementary tables. Genes are given as human symbols even where the study used another organism, and not in the table's order.

Column: biomedicines-10-00329.nxml--Genes
Caption: are listed in Table 1. The commercial primers acquired from Bio-Rad are listed in **Table 2**  Primer-unique assay identification (ID) number and chromosome location of PrimePCR™ SYBR® Green Assay by Bio-Rad LaboratoriesTNFCPT1aIL-10HK2GAPDHNLRP3
Genes (5): GAPDH, TNF, HK2, NLRP3, IL10
